Gene lists read by software from the paper's tables and supplementary files (Rummagene). Names were converted to human gene symbols, whatever the organism studied; row order is not kept.

Genes (9): BCL2, BNIP3, COX4I2, HMGB1, MFN1, MFN2, OPA1, PINK1, SOD2
Column: v1.xml-Table_1-Epitope

Paper: PMC8195852
